Paper: PMC3881117
Source: Rummagene, which extracts columns of genes from supplementary tables. Genes are given as human symbols even where the study used another organism, and not in the table's order.

Column: ijerph-10-06335.nxml--Gene_symbol_Cytoband
Genes (35): SERPINE1, TBL1XR1, TBR1, SEMA5A, MET, CDH9, VPS13B, CADPS2, RELN, GRIK2, SHANK2, NSD1, CDH10, AHI1, JAKMIP1, SLC9A9, NRXN1, PTEN, AUTS2, SLC25A12, CNTNAP2, CACNA1C, DISC1, DHCR7, CNTN4, AVPR1A, GRIN2B, DIPK2A, EN2, TSC1, CHD7, FABP5, OXTR, FOXP2, NIPBL

Column: ijerph-10-06335.nxml--Gene_symbol_Cytoband_1
Genes (31): PRKCB, CHD8, PLAUR, PTPN11, ITGB3, ATRX, TSC2, FGD1, CACNA1H, PTCHD1, CYFIP1, NF1, ADSL, DYRK1A, SLC6A8, IL1RAPL1, RAI1, SHANK3, FMR1, DMD, AFF2, RPL10, CREBBP, DMPK, CDKL5, NLGN3, NLGN4X, ARX, MECP2, TBX1, UBE3A
